Source: Rummagene, which extracts columns of genes from supplementary tables. Genes are given as human symbols even where the study used another organism, and not in the table's order.

Genes (112): ABL1, AKT2, ALK, APC, ARID1A, ARID1B, ASXL1, ATM, ATRX, AURKA, AURKB, B2M, BAP1, BCOR, BMPR1A, BRCA1, BRCA2, BRIP1, CDC73, CDK12, CDKN1A, CDKN2B, CHEK2, CIC, CREBBP, CTNNB1, DICER1, DNMT3A, ERBB2, ERBB3, FANCA, FANCC, FAT1, FBXW7, FGFR1, FGFR3, FH, FLT3, FOXL2, GATA1, GATA3, GNA11, GRIN2A, H1-2, HGF, IDH1, IGF1, IL10, JAK3, KDM6A, KLF4, KMT2A, KMT2C, MDC1, MDM4, MEN1, MLH1, MPL, MRE11, MSH6, MTOR, NBN, NCOR1, NF2, NOTCH1, NOTCH3, NOTCH4, NSD1, PARP1, PBRM1, PIK3C2G, PIK3CA, PIK3CB, PIK3R1, PIK3R2, PMS1, PMS2, PTCH1, PTEN, PTPRD, PTPRT, RAD52, RARA, RASA1, RB1, RBM10, RECQL4, REL, ROS1, RPTOR, RUNX1, SETD2, SOX17, SOX9, SPEN, SRC, STAG2, STK11, TBX3, TERT, TET1, TET2, TGFBR1, TMPRSS2, TNFAIP3, TOP1, TP53, TRAF7, TSC1, TSC2, TSHR, VHL
Column: 41598_2020_57534_MOESM1_ESM.xlsx-Microdissected_sarc_ccRC-Gene
Caption: 50 samples from 27 sRCCs that had been microdissected (Fig. 1A and Supplementary Table **S1**)  Supplementary Dataset 1

Genes (57): ACVR1, AKT1, AR, ARID1A, ARID2, ARID5B, ASXL2, ATM, ATR, BAP1, BCL2, CALR, CARD11, DIS3, EP300, EPHA7, ERRFI1, FGFR2, FOXO1, GATA3, H2BC5, HNF1A, IGF1, JAK3, KDM5C, KDM6A, LATS2, MAP2K1, MDC1, MLH1, MTOR, MYCN, NBN, NCOA3, NF2, NOTCH3, NTRK3, PBRM1, PDGFRB, PIK3CB, PIK3CG, PTEN, PTPRT, RB1, ROS1, RPTOR, SDHA, SETD2, SMAD4, SMARCA4, SMO, STAG2, SYK, TERT, TP53, TSC1, VHL
Column: 41598_2020_57534_MOESM1_ESM.xlsx-Non-microdissected_sarc_ccRCC-Hugo_Symbol
Caption: 50 samples from 27 sRCCs that had been microdissected (Fig. 1A and Supplementary Table **S1**)  Supplementary Dataset 1

Genes (338): ABL1, ABRAXAS1, AKT1, AKT2, AKT3, ALK, ALOX12B, AMER1, APC, AR, ARAF, ARID1A, ARID1B, ARID2, ARID5B, ASXL1, ASXL2, ATM, ATR, ATRX, AURKA, AURKB, AXIN1, AXIN2, AXL, B2M, BAP1, BARD1, BBC3, BCL2, BCL2L1, BCL2L11, BCL6, BCOR, BLM, BMPR1A, BRAF, BRCA1, BRCA2, BRD4, BRIP1, BTK, CARD11, CASP8, CBFB, CBL, CCND1, CCND2, CCND3, CCNE1, CD274, CD276, CD79B, CDC73, CDH1, CDK12, CDK4, CDK6, CDK8, CDKN1A, CDKN1B, CDKN2A, CDKN2B, CDKN2C, CHEK1, CHEK2, CIC, COP1, CREBBP, CRKL, CRLF2, CSF1R, CTCF, CTLA4, CTNNB1, CUL3, DAXX, DCUN1D1, DDR2, DICER1, DIS3, DNMT1, DNMT3A, DNMT3B, DOT1L, E2F3, EED, EGFL7, EGFR, EIF1AX, EP300, EPCAM, EPHA3, EPHA5, EPHB1, ERBB2, ERBB3, ERBB4, ERCC2, ERCC3, ERCC4, ERCC5, ERG, ESR1, ETV1, ETV6, EZH2, FANCA, FANCC, FAT1, FBXW7, FGF19, FGF3, FGF4, FGFR1, FGFR2, FGFR3, FGFR4, FH, FLCN, FLT1, FLT3, FLT4, FOXA1, FOXL2, FOXP1, FUBP1, GATA1, GATA2, GATA3, GNA11, GNAQ, GNAS, GREM1, GRIN2A, GSK3B, H1-2, H2BC5, H3-5, H3C2, HGF, HNF1A, HRAS, ICOSLG, IDH1, IDH2, IFNGR1, IGF1, IGF1R, IGF2, IKBKE, IKZF1, IL10, IL7R, INPP4A, INPP4B, INSR, IRF4, IRS1, IRS2, JAK1, JAK2, JAK3, JUN, KDM5A, KDM5C, KDM6A, KDR, KEAP1, KIT, KLF4, KRAS, LATS1, LATS2, LMO1, MAP2K1, MAP2K2, MAP2K4, MAP3K1, MAP3K13, MAPK1, MAX, MCL1, MDC1, MDM2, MDM4, MED12, MEF2B, MEN1, MET, MITF, MLH1, MPL, MRE11, MSH2, MSH6, MTOR, MUTYH, MYC, MYCL, MYCN, MYD88, MYOD1, NBN, NCOR1, NF1, NF2, NFE2L2, NKX2-1, NKX3-1, NOTCH1, NOTCH2, NOTCH3, NOTCH4, NPM1, NRAS, NSD1, NTRK1, NTRK2, NTRK3, PAK1, PAK5, PALB2, PARP1, PAX5, PBRM1, PDCD1, PDGFRA, PDGFRB, PDPK1, PHOX2B, PIK3C2G, PIK3C3, PIK3CA, PIK3CB, PIK3CD, PIK3CG, PIK3R1, PIK3R2, PIK3R3, PIM1, PLK2, PMAIP1, PMS1, PMS2, PNRC1, POLE, PPP2R1A, PRDM1, PRKAR1A, PRKN, PTCH1, PTEN, PTPN11, PTPRD, PTPRS, PTPRT, RAC1, RAD50, RAD51, RAD51B, RAD51C, RAD51D, RAD52, RAD54L, RAF1, RARA, RASA1, RB1, RBM10, RECQL4, REL, RET, RHOA, RICTOR, RIT1, RNF43, ROS1, RPS6KA4, RPS6KB2, RPTOR, RUNX1, RYBP, SDHA, SDHAF2, SDHB, SDHC, SDHD, SETD2, SF3B1, SH2D1A, SHQ1, SMAD2, SMAD3, SMAD4, SMARCA4, SMARCB1, SMARCD1, SMO, SOCS1, SOX17, SOX2, SOX9, SPEN, SPOP, SRC, STAG2, STK11, STK40, SUFU, SUZ12, SYK, TBX3, TENT5C, TERT, TET1, TET2, TGFBR1, TGFBR2, TMEM127, TMPRSS2, TNFAIP3, TNFRSF14, TOP1, TP53, TP63, TRAF7, TSC1, TSC2, TSHR, U2AF1, VHL, VTCN1, WT1, XIAP, XPO1, YAP1, YES1
Column: 41598_2020_57534_MOESM3_ESM.xlsx-MSK-341_genes-Gene_Symbol
Caption: Supplementary Dataset 3

Genes (409): ABL1, ABRAXAS1, ACVR1, AKT1, AKT2, AKT3, ALK, ALOX12B, AMER1, ANKRD11, APC, AR, ARAF, ARID1A, ARID1B, ARID2, ARID5B, ASXL1, ASXL2, ATM, ATR, ATRX, AURKA, AURKB, AXIN1, AXIN2, AXL, B2M, BAP1, BARD1, BBC3, BCL10, BCL2, BCL2L1, BCL2L11, BCL6, BCOR, BIRC3, BLM, BMPR1A, BRAF, BRCA1, BRCA2, BRD4, BRIP1, BTK, CALR, CARD11, CASP8, CBFB, CBL, CCND1, CCND2, CCND3, CCNE1, CD274, CD276, CD79A, CD79B, CDC73, CDH1, CDK12, CDK4, CDK6, CDK8, CDKN1A, CDKN1B, CDKN2A, CDKN2B, CDKN2C, CEBPA, CENPA, CHEK1, CHEK2, CIC, COP1, CREBBP, CRKL, CRLF2, CSF1R, CSF3R, CTCF, CTLA4, CTNNB1, CUL3, CXCR4, DAXX, DCUN1D1, DDR2, DICER1, DIS3, DNAJB1, DNMT1, DNMT3A, DNMT3B, DOT1L, E2F3, EED, EGFL7, EGFR, EIF1AX, EIF4A2, EIF4E, ELOC, EP300, EPCAM, EPHA3, EPHA5, EPHA7, EPHB1, ERBB2, ERBB3, ERBB4, ERCC2, ERCC3, ERCC4, ERCC5, ERG, ERRFI1, ESR1, ETV1, ETV6, EZH2, FANCA, FANCC, FAT1, FBXW7, FGF19, FGF3, FGF4, FGFR1, FGFR2, FGFR3, FGFR4, FH, FLCN, FLT1, FLT3, FLT4, FOXA1, FOXL2, FOXO1, FOXP1, FUBP1, FYN, GATA1, GATA2, GATA3, GLI1, GNA11, GNAQ, GNAS, GPS2, GREM1, GRIN2A, GSK3B, H1-2, H2BC5, H3-3A, H3-3B, H3-4, H3-5, H3C1, H3C10, H3C11, H3C12, H3C13, H3C14, H3C2, H3C3, H3C4, H3C6, H3C7, H3C8, HGF, HLA-A, HNF1A, HOXB13, HRAS, ICOSLG, ID3, IDH1, IDH2, IFNGR1, IGF1, IGF1R, IGF2, IKBKE, IKZF1, IL10, IL7R, INHA, INHBA, INPP4A, INPP4B, INSR, IRF4, IRS1, IRS2, JAK1, JAK2, JAK3, JUN, KDM5A, KDM5C, KDM6A, KDR, KEAP1, KIT, KLF4, KMT2A, KMT2C, KRAS, LATS1, LATS2, LMO1, MALT1, MAP2K1, MAP2K2, MAP2K4, MAP3K1, MAP3K13, MAP3K14, MAPK1, MAPK3, MAX, MCL1, MDC1, MDM2, MDM4, MED12, MEF2B, MEN1, MET, MGA, MITF, MLH1, MPL, MRE11, MSH2, MSH6, MST1, MST1R, MTOR, MUTYH, MYC, MYCL, MYCN, MYD88, MYOD1, NBN, NCOA3, NCOR1, NEGR1, NF1, NF2, NFE2L2, NFKBIA, NKX2-1, NKX3-1, NOTCH1, NOTCH2, NOTCH3, NOTCH4, NPM1, NRAS, NSD1, NTRK1, NTRK2, NTRK3, NUP93, PAK1, PAK5, PALB2, PARP1, PAX5, PBRM1, PDCD1, PDGFRA, PDGFRB, PDPK1, PGR, PHOX2B, PIK3C2G, PIK3C3, PIK3CA, PIK3CB, PIK3CD, PIK3CG, PIK3R1, PIK3R2, PIK3R3, PIM1, PLCG2, PLK2, PMAIP1, PMS1, PMS2, PNRC1, POLD1, POLE, PPM1D, PPP2R1A, PPP6C, PRDM1, PRKAR1A, PRKN, PTCH1, PTEN, PTPN11, PTPRD, PTPRS, PTPRT, RAB35, RAC1, RAD21, RAD50, RAD51, RAD51B, RAD51C, RAD51D, RAD52, RAD54L, RAF1, RARA, RASA1, RB1, RBM10, RECQL4, REL, RET, RHEB, RHOA, RICTOR, RIT1, RNF43, ROS1, RPS6KA4, RPS6KB2, RPTOR, RUNX1, RYBP, SDHA, SDHAF2, SDHB, SDHC, SDHD, SETD2, SF3B1, SH2B3, SH2D1A, SHQ1, SMAD2, SMAD3, SMAD4, SMARCA4, SMARCB1, SMARCD1, SMO, SOCS1, SOX17, SOX2, SOX9, SPEN, SPOP, SRC, SRSF2, STAG2, STAT3, STAT5A, STAT5B, STK11, STK40, SUFU, SUZ12, SYK, TBX3, TCF3, TCF7L2, TENT5C, TERT, TET1, TET2, TGFBR1, TGFBR2, TMEM127, TMPRSS2, TNFAIP3, TNFRSF14, TOP1, TP53, TP63, TRAF2, TRAF7, TSC1, TSC2, TSHR, U2AF1, VEGFA, VHL, VTCN1, WT1, XIAP, XPO1, XRCC2, YAP1, YES1, ZFHX3, ZRSR2
Column: 41598_2020_57534_MOESM3_ESM.xlsx-MSK-410_genes-Gene_Symbol
Caption: Supplementary Dataset 3

Genes (36): AJUBA, CRB1, CRB2, CRB3, CSNK1D, CSNK1E, DCHS1, DCHS2, FAT1, FAT2, FAT3, FAT4, HIPK2, HMCN1, LATS1, LATS2, LIMD1, LLGL1, LLGL2, MOB1A, MOB1B, NF2, PTPN14, SAV1, SCRIB, STK3, TAOK1, TAOK2, TAOK3, TEAD1, TEAD2, TEAD3, TEAD4, WTIP, WWC1, YAP1
Column: 41598_2020_57534_MOESM2_ESM.xlsx-List_of_Hippo_genes-Core_pathway_members
Caption: Supplementary Dataset 2

Paper: PMC6971072
